Paper: PMC11880711
Source: Rummagene, which extracts columns of genes from supplementary tables. Genes are given as human symbols even where the study used another organism, and not in the table's order.

Column: main.nxml-Table_2-Genes
Genes (7): GPX1, KEAP1, ACADS, ACADL, SOD1, SOD2, PPARA
